Gene lists read by software from the paper's tables and supplementary files (Rummagene). Names were converted to human gene symbols, whatever the organism studied; row order is not kept.

Genes (451): ZBTB41, ACP5, GANAB, CLEC2B, IFIH1, ZYX, RHOB, PRKAR2B, BHLHE40, GALNT13, CDKN1C, SDC1, HBEGF, SLC16A10, ZNF43, POLR3B, RAB38, PLA2G4A, CSDE1, MCTP1, MMRN2, SSBP2, RNFT2, ASAH1, CA13, ACLY, ATP9B, TFPI2, ZNF268, GATA6, CFH, KCNG3, DPYSL3, BLTP3B, OLFML3, LRP8, RAB11FIP1, ASPA, TMEM255A, LAMA2, TCEAL7, TMEM259, FAM171B, EMC7, SAE1, MOCOS, TMEM144, HRK, LGALS1, HLA-DPA1, MLPH, S100A11, IFITM1, UPF3A, MX1, KRT8, TIGD2, MCAM, CR1L, SLC7A2, HEBP1, ALDH1L2, LRIG3, BLNK, C1S, ANK3, CPE, TIMP4, ARFRP1, EVA1A, KLF6, RAB32, RADX, BNC1, PPFIBP2, PPP1R1A, HES1, PPME1, MAL, PANK1, ANKRD12, NDUFA13, SORBS2, ZNF879, ARF1, STAT2, APC, TRMT13, FYN, VAMP5, HERC6, NR1H4, RRAD, TMEM230, SLC41A2, MERTK, DLC1, PCOLCE2, ZNF738, CFL1, BHLHE41, PLCG2, SRPX2, E2F8, ENDOD1, ADAM23, ABCA1, VDAC3, IFI6, PLEC, GALM, TXNIP, CTNS, AQP11, NHSL1, CD99, AKT3, TSC22D1, AP1S2, FABP3, OAS2, CTNNA1, NEIL3, HES4, ADGRG1, DDIT4L, CLDN4, DIO1, EPHX4, SAXO6, LAMA3, HDLBP, CHPT1, CHI3L1, FGFR2, ATP7B, COL4A3, XAF1, DUSP1, ANAPC7, JAK1, RBM22, YIPF5, GUF1, AHNAK, REEP1, EGF, NDRG4, EPB41L4B, SMAD3, FBN2, SEC16B, PLCE1, P4HB, ABCG2, COL14A1, MMP7, RNF181, STRIP2, DYNC2H1, SYT1, SEC61A1, BCL2A1, RBP7, ADGRG6, ELOVL4, ATP10D, EEF1A2, MICAL2, PCDH7, MAP7, ZNF165, CLGN, FXR1, CRACD, ATP2B1, MRPL12, ZNF700, DCDC2, RGS14, CRABP2, SCNN1A, SHC1, MECOM, HSPBAP1, SSPN, ANO5, RETREG1, MATN2, SLC18B1, CLDN3, RBMS1, HTR2B, PPDPF, TRIO, CNPY3, CCL2, COL4A4, CAVIN1, TMTC3, GPR160, TRIM13, CALCRL, SMPX, ENPP5, SLC6A15, TMEM116, SELENOM, MCC, SMOC2, JUP, MCOLN3, PTGER2, CFLAR, ADGRV1, HLA-DRA, VEPH1, SLC25A18, CAMTA1, THSD4, NCOA1, MARCKS, NKX2-2, ZNF518A, ACKR3, KCNJ16, PWWP3B, LMCD1, PTBP1, SLC19A2, G0S2, RCBTB1, GDI2, GPNMB, HTRA1, CYP4F11, ZNF257, CDK6, C21orf91, CEP19, SNAP23, TSHZ1, ANTXR1, LRCH2, SULT1C2, GREB1, FZD7, FAM13A, PFKFB2, MTERF2, ENOSF1, TAGLN2, NPR3, ARSB, THBS1, ZNF718, SLC19A3, ADA2, CPVL, AMIGO2, ZNF502, TMEM37, LRFN5, ZNF138, GPRC5A, CALU, RGS5, NUDT12, DCAF7, BEX2, CLDN10, PTCHD1, SLC2A5, SOX9, FAM149A, CNTN6, TMEM165, GCNT3, SLC2A3, NES, CPNE8, ROMO1, ABHD2, KCTD15, CITED2, WIPI1, ST7, SLC16A1, ST3GAL4, JAKMIP3, PIP5K1B, MPHOSPH9, LBH, CYP7B1, PRICKLE2, CAVIN2, PHC1, TPM1, CYBA, TNFSF13B, USP25, RAC1, EPS15L1, RNF175, MEF2C, CEP290, URB1, ENSA, RAD54B, ASPHD2, POLR2E, CRIP2, PKP2, IL32, MACROH2A1, ZNF605, FBXL18, RAB5A, MYO5C, COL8A1, RGN, RPLP2, CDH1, BSG, EMP1, TPCN2, DNAJB6, MTSS2, BCAN, ACTB, PLCD4, COP1, HSPB1, SLC47A1, TMEFF1, KCNJ15, KL, TNC, SPX, PRPF6, GDA, LYST, TNFRSF11B, LGMN, TNFSF10, SLC25A16, DCBLD2, SLC11A2, NUCKS1, INHBA, ALDH5A1, GLIPR2, DTNA, OAS1, ZNF610, ZNF302, KLHDC3, CYB5R3, CRISPLD2, ZNF765, ANK2, EPSTI1, F2RL2, UBE2I, DDA1, CHN2, SPON1, ADAT2, TUBE1, ITGA4, IFIT1, EXOC4, KCNJ2, PHF20L1, TRA2B, DMXL1, KIRREL1, COL12A1, TDO2, SLC38A6, CDH17, DNPH1, SLC5A3, RBMS3, ALCAM, PLXNC1, GPHN, TOX2, ZNF107, EGFR, LRRC34, LIPC, TMT1A, CMTM8, MYSM1, WDR72, DPP7, STK32B, FSCN1, OR51E1, TMEM135, ZNF677, DCPS, SOX8, TSPAN10, RHOA, SRPX, ATRNL1, ABCB5, HLA-DQB1, ERGIC1, IFI44L, DIPK1A, CHST9, BCO1, FREM2, KITLG, MTUS1, SLC22A15, IFIT2, CD59, CRISPLD1, LUM, GREM1, VAMP3, CTSH, SLC6A13, ZNF385B, LAMP3, MCOLN2, ANXA9, RAB27B, JAG1, TGFB2, TGFBI, MXRA5, ZNF300, C7orf57, CNR1, CEP152, VCAM1, LARP4, RFXAP, CDS1, SLC4A4, CA12, OTUD1, TAGLN, ADGRL2, CCNA1, DUSP10
Column: 1476-4598-9-160-S2.XLS-Sheet1-Unnamed_2
Caption: by FLCN expression, we performed gene expression microarray analysis using RNAs isolated from the UOK**2**  Additional file 2Table S2. Table S2. The genes differentially expressed in the wild-type FLCN and mutant FLCN cell lines  Click here for file

Paper: PMC2907329
